Gene lists read by software from the paper's tables and supplementary files (Rummagene). Names were converted to human gene symbols, whatever the organism studied; row order is not kept.

Genes (1234): ABCA1, ABCA6, ABCB1, ABCC1, ABCC3, ABCD3, ABHD14A, ABHD14B, ABHD15, ABHD17A, ABI3, ABR, ACAD10, ACADL, ACER2, ACER3, ACLY, ACO1, ACSL3, ACSS1, ACTR3, ACYP1, ADAM19, ADAMTS6, ADAP1, ADCY6, ADGRA3, ADGRE1, ADGRF5, ADGRG5, ADGRL4, ADIPOR1, ADORA2A, ADORA3, ADSS1, AFF1, AFF3, AFG2A, AGA, AGO2, AGTRAP, AHI1, AK2, AK8, AKR1C3, AKT2, ALCAM, ALDH1A2, ALDH2, ALDH6A1, ALDH7A1, ALMS1, AMFR, AMPD2, AMPD3, ANGPTL4, ANKRD13B, ANKRD37, ANKRD46, ANO6, ANXA2, ANXA6, AP1AR, AP1B1, AP4M1, APBB1, APCDD1, APH1B, APOC2, ARG1, ARHGAP10, ARHGAP12, ARHGAP18, ARHGAP24, ARHGAP35, ARHGAP39, ARHGAP5, ARHGAP6, ARHGAP9, ARHGDIA, ARHGEF10, ARHGEF18, ARHGEF3, ARHGEF6, ARID5A, ARL15, ARL2BP, ARL4D, ARL5A, ARL6, ARMC2, ARMCX2, ARPC1B, ARPC4, ARRB2, ARRDC3, ARSA, ARSI, AS3MT, ASAH2, ASAP2, ASB14, ASRGL1, ATF3, ATOX1, ATP11C, ATP13A3, ATP2A3, ATP2C1, ATP6V0A2, ATP6V1A, ATP8A1, ATPAF1, ATRAID, ATXN1, AURKB, B3GALNT1, B3GALT2, B3GNT2, B3GNT3, BAG3, BAG5, BAK1, BARD1, BAX, BBS2, BBS5, BCL2A1, BCL2L1, BCL3, BCL7C, BCLAF3, BEND4, BLM, BLTP1, BLTP2, BLVRB, BMF, BMP2, BMX, BORCS6, BPNT1, BRD2, BRI3, BSG, BST1, BTBD10, BTG1, C1QA, C1QC, C9orf85, CA9, CABLES1, CACNA1D, CALCRL, CALU, CAMK1, CAMK2D, CAMKK1, CAPG, CAPN5, CAPNS2, CAPRIN2, CAPZB, CARD19, CARHSP1, CASP3, CASP8, CASTOR2, CAT, CAVIN1, CBFB, CCDC102A, CCDC112, CCDC124, CCDC125, CCDC126, CCDC170, CCDC171, CCDC180, CCDC71L, CCL17, CCNE1, CCNE2, CCNF, CD101, CD109, CD163, CD177, CD2, CD200R1, CD300A, CD300LD, CD300LG, CD34, CD38, CD48, CD59, CD74, CD79B, CD82, CD86, CD99L2, CDC16, CDC42EP2, CDC42EP3, CDC42SE2, CDK2AP1, CDK6, CDK7, CDK8, CDKN2B, CDKN2C, CEBPE, CELF4, CEP68, CERK, CERT1, CFAP43, CFH, CFL1, CFLAR, CHAF1B, CHCHD3, CHCHD7, CHD7, CHN2, CHPT1, CHST15, CIB1, CLCF1, CLDN12, CLDND1, CLEC4D, CLEC4E, CLEC4G, CLMN, CLN8, CMC2, CNOT6, CNPY2, CNST, COMMD4, COMMD8, COMT, COMTD1, COQ10B, COX16, COX5A, CPD, CPEB3, CPED1, CPQ, CR1L, CRACR2B, CRAT, CREG1, CRIP1, CRPPA, CRY1, CRYZ, CRYZL1, CSE1L, CSF2RB, CSK, CSTB, CTDNEP1, CTDSPL, CTNND1, CTSA, CTSB, CTSO, CTSV, CUEDC1, CXCL12, CXorf65, CYB5R1, CYBB, CYCS, CYP2R1, CYP2S1, CYREN, DAPP1, DBF4, DCAF12, DCAF6, DCLK2, DCSTAMP, DCXR, DDAH2, DDHD1, DDIT4, DDR1, DDX41, DEF6, DENND2C, DERL1, DGKE, DHRS11, DHX29, DIAPH3, DIRAS2, DMXL2, DNAAF9, DNAJC10, DNAJC15, DNMT3A, DOCK4, DOCK6, DOCK7, DOK1, DOK3, DOLPP1, DOT1L, DPP7, DRAM1, DRC8, DSE, DSTN, DTX3L, DUS4L, DUSP5, DYNLL2, DYRK2, DYRK3, E2F1, EBI3, ECHS1, ECI2, EDEM1, EDIL3, EEF1AKMT1, EFCAB7, EGR1, EGR3, EHD2, EIF5A2, EIPR1, ELK1, ELOVL5, ELOVL6, EMILIN2, EML6, ENG, ENOPH1, EPB41L5, EPPIN, ERCC6L, ERGIC1, ERGIC3, ERI1, ERMARD, ERP29, ETFRF1, ETNK1, ETV1, ETV6, EXT2, F10, F2RL2, FABP3, FAIM, FAM107B, FAM114A1, FAM117A, FAM13B, FAM168A, FAM20A, FAM20C, FAM3C, FAM43A, FAM78A, FAM91A1, FAR1, FAS, FBXL2, FBXL20, FBXL4, FBXO22, FBXO45, FBXO9, FCER1G, FCGRT, FEM1C, FER, FES, FGD6, FGF21, FGGY, FH, FKTN, FLT3, FMN1, FMNL2, FMO5, FNIP2, FOCAD, FOSB, FOXJ2, FOXK2, FOXRED2, FRMD4B, FRMD8, FRRS1, FSCN1, FSD1L, FUCA2, FURIN, FUT7, FUT8, FYCO1, FZD1, GAB2, GADD45G, GALC, GALM, GALNS, GALNT7, GARRE1, GAS2L1, GAS2L3, GAS7, GBP7, GET1, GFI1B, GFOD1, GGCX, GGH, GK5, GLB1, GLIPR2, GLMP, GLTP, GM2A, GNA15, GNAI3, GNB4, GNG12, GNGT2, GNPDA1, GNPNAT1, GNRH1, GOLIM4, GOSR2, GOT1, GPD2, GPHN, GPR183, GPR68, GPX3, GPX4, GRAMD1B, GRAMD2B, GRK5, GRN, GSDME, GSPT2, GSR, GSTM5, GSTO2, GTF2F1, GTF2I, GTF3C6, GUF1, GYPC, H6PD, HACD4, HBP1, HECTD4, HEPACAM2, HEXA, HEXB, HFE, HGF, HIBCH, HIGD1A, HINT3, HK2, HLA-DMA, HLA-DMB, HLA-DOB, HLA-DQA1, HLA-DQB1, HLA-G, HOMER1, HPGD, HPS5, HR, HSD11B1, HTT, HVCN1, HYCC1, HYKK, ICAM1, ID2, ID3, IER3, IFFO1, IFI30, IFIT1B, IFNAR2, IFT80, IFTAP, IGFBP4, IKZF1, IKZF2, IL10RB, IL18RAP, IL27RA, IL2RG, IL33R, IL36R, INKA1, INPP4B, INSYN2B, INTS14, IRAG1, IRAG2, IRF1, IRF2, ISCU, ISG20, ISYNA1, ITGB2, ITGB3, ITPK1, ITPKB, ITPR2, ITPR3, JAK1, JMJD1C, JUNB, JUP, KANSL1L, KAZALD1, KBTBD8, KCNAB3, KCND1, KCNE3, KCNJ2, KCNK13, KCNQ1, KCTD9, KDM2B, KIAA0513, KIF13B, KIF3A, KITLG, KLF12, KLF9, KLHL13, KLHL18, KLHL22, KLHL24, KLHL6, KLHL7, KLHL9, KLK13, KSR1, L1CAM, LACTB, LAMA3, LAMC1, LAMP2, LANCL2, LASP1, LDHB, LDLRAD4, LEMD2, LEPROT, LEPROTL1, LGALS3, LGALS3BP, LGI3, LGMN, LIMA1, LIMS2, LIX1L, LMBR1, LMF1, LMO1, LONRF3, LPAR1, LPAR5, LPCAT1, LPCAT2, LPGAT1, LRATD2, LRBA, LRIG3, LRMDA, LRP12, LRP5, LRP6, LRPAP1, LRRC42, LRRC8C, LSM5, LSM7, LSP1, LSR, LTBP3, LTC4S, LUZP1, LY96, LYRM9, LYZ, MAFB, MAFG, MAG, MAMDC2, MAN2B1, MAP1LC3A, MAP2K6, MAP3K12, MAP3K20, MAP4, MAP4K3, MAPK12, MAPRE3, MBNL3, MBP, MCCC2, MCEE, MCM3, MCOLN2, MEAF6, MEF2D, MERTK, METAP1D, METRNL, METTL15, MFHAS1, MFSD6, MIA3, MICAL1, MID1IP1, MIGA1, MINDY1, MINDY2, MIPEP, MIS18A, MITF, MLXIPL, MMD, MMP27, MMP28, MMP9, MMS22L, MOCOS, MOCS2, MORN2, MOSPD1, MPI, MPP1, MPZL3, MR1, MRAS, MRPS6, MRTFA, MRTFB, MSR1, MT-CO3, MT-ND4L, MT-ND5, MTERF1, MTHFD2, MTMR4, MTOR, MVP, MYH7, MYL12B, MYL6, MYLK3, MYO1E, MZT1, NAA40, NAB2, NAGK, NAGLU, NAIP, NAV2, NBEAL2, NCF4, NCKIPSD, NCS1, NDE1, NDNF, NDST1, NDUFA13, NDUFS8, NECTIN1, NEK8, NFKBIB, NFKBID, NICN1, NIM1K, NIN, NINJ1, NLRC3, NLRC5, NME1, NME2, NOCT, NOD1, NOL4L, NOVA1, NR1D1, NR1D2, NR4A3, NRIP1, NSL1, NUAK1, NUBP1, NUCB1, NUDT17, NUMB, NUP205, NUP93, NUPR1, NXN, NXT2, NYNRIN, OARD1, OAZ2, OGFOD3, OMP, OPA3, OPN3, OPTN, OR56A4, ORAI2, ORC1, OS9, OSGEP, OSM, OTUD1, P2RX7, P2RY1, P2RY10, P2RY12, P2RY14, P3H2, PACSIN2, PAFAH1B3, PAG1, PAGR1, PAK4, PAM, PAQR7, PARK7, PARN, PARP14, PARP9, PBX1, PBX3, PCGF1, PCMTD2, PCOLCE, PCYOX1, PDCD1, PDGFRL, PDK1, PDK3, PDK4, PDLIM4, PDLIM7, PDP1, PDXK, PEAR1, PEDS1, PELI2, PELI3, PEPD, PER3, PFKL, PFKM, PGAM1, PGK1, PGM1, PHAF1, PHETA2, PHF11, PHLDA1, PHPT1, PHTF2, PI16, PI4K2B, PIEZO1, PIGZ, PIKFYVE, PINX1, PIP4K2B, PKIB, PLAC8, PLAU, PLCB1, PLCB4, PLCD1, PLD1, PLD2, PLD3, PLEK, PLEKHF1, PLEKHG1, PLEKHH3, PLIN3, PLOD1, PLOD3, PLPP2, PLPP7, PLXNA1, PLXNA4, PLXNC1, PMEPA1, POLE2, PPFIBP1, PPFIBP2, PPM1H, PPM1M, PPP3CA, PPT1, PPTC7, PRAF2, PRCP, PRDX1, PRDX6, PRELID1, PRELID3B, PREPL, PRICKLE1, PRKAB2, PRKAR2A, PRKCE, PRMT2IP, PROX1, PRPF40B, PRR15, PRTG, PRTN3, PRXL2A, PRXL2B, PSAP, PSAT1, PSD3, PSMB3, PSMB8, PSMB9, PSMD14, PSTPIP2, PTAR1, PTCHD1, PTGR2, PTGR3, PTPA, PTPN11, PTPN4, PTS, PURB, PURG, PXN, PYGB, PYGL, QSER1, QTMAN, RAB11A, RAB11FIP5, RAB32, RAB38, RAB3D, RAB7B, RAB8B, RAI14, RALGAPA2, RAMP1, RARB, RASAL3, RASGRF2, RASGRP2, RASGRP3, RASSF3, RASSF4, RASSF8, RBL1, RBPMS, RBSN, RDH14, REEP3, RELL1, REM1, REXO2, RFK, RGMB, RGS10, RHOC, RHOH, RHOQ, RIC1, RILPL2, RIPK3, RIPOR2, RMND5B, RMP64, RNF128, RNF150, RNF152, RNLS, RO60, ROBO2, RP2, RPIA, RPL12, RPL5, RPN2, RPP14, RPRM, RPS19, RPS6KA2, RPS6KC1, RPS8, RPUSD4, RRAGB, RRP12, RUFY3, RUSC2, S100A11, SAMD8, SAMD9L, SAMHD1, SAMTOR, SAP30, SASS6, SBF2, SBK1, SCAMP1, SCAMP2, SCARF2, SCML4, SCOC, SCPEP1, SDCCAG8, SDF4, SEC14L1, SEC61G, SELENBP1, SELENOI, SELENOP, SELPLG, SENP8, SEPSECS, SEPTIN11, SEPTIN6, SEPTIN8, SEPTIN9, SERAC1, SERINC5, SESN1, SETBP1, SFMBT1, SFT2D3, SFXN4, SH3BGRL3, SH3BP5, SH3PXD2B, SHB, SHKBP1, SHTN1, SIGIRR, SIGLEC10, SIL1, SIRAL1, SIRPA, SKP1, SLAIN2, SLC11A1, SLC12A7, SLC13A3, SLC16A3, SLC16A6, SLC17A5, SLC20A1, SLC25A12, SLC25A19, SLC25A23, SLC25A31, SLC25A35, SLC25A38, SLC25A5, SLC27A3, SLC27A4, SLC28A2, SLC29A1, SLC2A6, SLC2A8, SLC36A1, SLC37A3, SLC38A9, SLC39A1, SLC39A11, SLC39A14, SLC44A1, SLC48A1, SLC52A3, SLC5A3, SLC61A1, SLC67A2, SLC71A2, SLC7A11, SLC7A7, SMAD1, SMAD3, SMAD5, SMAGP, SMC2, SMDT1, SMIM5, SMO, SMPD1, SMS, SNAP29, SNTB1, SNTB2, SNX10, SNX15, SNX18, SNX24, SNX8, SNX9, SOAT2, SOCS2, SORBS1, SPAG5, SPAM1, SPATA2, SPATA7, SPDL1, SPICE1, SPRED2, SPRY2, SPRYD7, SRP9, SRPK2, SSBP1, SSR4, ST13, ST3GAL1, ST3GAL3, ST6GALNAC3, ST6GALNAC4, ST6GALNAC6, ST7, STAC2, STARD9, STAT2, STEAP3, STK26, STK32C, STK39, STXBP3, SUCLG2, SULT1C2, SV2B, SVBP, SYNE1, SYNE3, SYNPO, SYP, SYTL3, TACC1, TAF1B, TAF1D, TAF9, TAP1, TAP2, TATDN2, TATDN3, TAX1BP3, TBC1D14, TBC1D22A, TBC1D31, TBC1D9B, TBCB, TBCEL, TBL1X, TBXAS1, TCEAL1, TCEAL9, TCF4, TCF7L2, TCIRG1, TCTN1, TENM4, TENT2, TENT5A, TES, TEX14, TEX2, TFPI, TGFBR1, TGFBR2, THBD, THRA, THSD4, TIA1, TICAM1, TIMP2, TJP2, TLCD1, TLE5, TM7SF2, TMBIM1, TMCC3, TMED3, TMEM106C, TMEM119, TMEM120B, TMEM140, TMEM156, TMEM160, TMEM168, TMEM176B, TMEM205, TMEM216, TMEM229A, TMEM229B, TMEM267, TMEM38B, TMEM62, TMEM63A, TMEM80, TMEM87B, TMTC2, TMTC3, TMTC4, TMX1, TMX4, TNFRSF11A, TNFRSF18, TNFSF13B, TNIP2, TNS1, TOX2, TOX3, TPGS2, TPI1, TRAF5, TRAFD1, TRAPPC10, TRIB2, TRIM2, TRIM41, TRIM47, TRIM62, TRIP13, TRPV4, TRUB1, TSC22D1, TSKU, TSPAN14, TSPAN3, TSPAN33, TTC21B, TTC28, TTC39C, TTF2, TTLL12, TTPAL, TUBA1A, TUBB2A, TUBB6, TUSC3, TXN, TXN2, TYK2, UBA6, UBASH3A, UBE2F, UBE2L6, UBE2W, UBTD1, UBXN8, UEVLD, UGGT1, UGP2, UNC119, UNC119B, UNC45A, UNC93B1, UPB1, USP3, USP35, UST, UTP18, UTRN, UXT, VAT1, VAV2, VILL, VIM, VPS13A, VPS26C, VPS9D1, VRK1, WARS1, WDPCP, WDR1, WDR6, WDSUB1, WNT11, WWC2, XPNPEP1, XRCC2, YPEL2, YWHAH, ZBP1, ZBTB7B, ZC3H12C, ZFP36L1, ZFP90, ZFPM1, ZFYVE21, ZFYVE28, ZHX1, ZHX2, ZNF318, ZNF354A, ZNF395, ZNF420, ZNF496, ZNF502, ZNF580, ZNF652, ZNF791, ZNRF3
Column: ppat.1006233.s010.xls-Naiv-spec-Genes_differentially_regulated_specifically_in_naive_F4_80_low_vs_F4_80_high_macrophages
Caption: and restricted the analysis to genes unique to the co-infection setting (S8 Fig & **S1 Table**)  List of differentially expressed genes between F4/80high and F4/80low MΦ unique to naive or co-infected animals or differentially expressed under both conditions.(XLS)  Click here for additional data file

Genes (952): AACS, ABCC4, ABCC5, ABHD3, ACACA, ACE, ACKR3, ACOT11, ACOT7, ACOX3, ACP3, ACTG1, ACVRL1, ACY1, ADAM10, ADAMTSL5, ADARB1, ADCY7, ADGB, ADHFE1, ADIPOR2, ADISSP, ADK, ADORA2B, AFAP1L1, AGAP2, AGMO, AGPAT3, AGPAT4, AGTPBP1, AHCYL2, AHR, AIF1, AKAP1, AKR1E2, AKT3, ALDH9A1, ALDOC, ALOX15, ALOX5, ALPK1, AMIGO2, AMZ1, ANKH, ANKLE2, ANKRD13A, ANKRD33B, ANTXR2, ANXA5, AP1S3, AP2A2, APBA1, APOE, ARAP2, ARHGAP17, ARHGAP26, ARHGAP27, ARHGAP29, ARHGAP30, ARHGAP4, ARHGEF12, ARHGEF5, ARID3A, ARL10, ARL4C, ARL5C, ARRDC4, ARSG, ASAP1, ASF1B, ASPA, ASZ1, ATF6, ATP10A, ATP6V1B2, ATP8B2, ATP8B4, ATRNL1, AXL, AZIN1, B4GALNT1, B4GALT4, B4GALT6, BATF3, BBS9, BEND6, BID, BLNK, BMAL1, BMP1, BMPR1A, BRI3BP, BTG3, BUB1B, BZW2, C18orf54, C19orf47, C1R, C1orf21, C1orf54, C3AR1, C5AR1, C6orf141, C6orf62, CA5B, CA6, CACNA1A, CACNB4, CADPS2, CALML4, CAMK2G, CAPN1, CAPN2, CARD11, CASS4, CAV1, CAV2, CBFA2T3, CC2D2A, CCDC88A, CCDC88B, CCDC9B, CCL24, CCM2L, CCND1, CCND2, CCR2, CCR5, CD226, CD244, CD2AP, CD300C, CD300LF, CD37, CD40, CD44, CD55, CD5L, CD63, CD69, CD83, CD9, CD93, CDC14A, CDC14B, CDC25C, CDC42BPA, CDC6, CDCA7L, CDK14, CDK2AP2, CDKN2A, CDR2, CENPA, CENPK, CEP170, CERS5, CGNL1, CHML, CHRNA5, CHST11, CHSY1, CIBAR1, CIC, CIITA, CKAP2L, CLDN10, CLEC10A, CLEC12A, CLEC4A, CLEC4C, CLEC4M, CLEC5A, CLK3, CMKLR1, CNN2, CNNM4, CNR2, COLEC12, COPZ2, CORO1A, CORO2A, CP, CPNE8, CRTAP, CRTC2, CRYBB1, CRYL1, CSF2RA, CSF3R, CTSC, CTSF, CX3CR1, CXCL13, CXCR4, CYP26A1, CYP2J2, CYP4F2, CYP51A1, CYSLTR1, CYTH4, CYTIP, DAB2IP, DAGLB, DCAF15, DDOST, DENND4A, DEPDC7, DHCR24, DHRS7, DIP2C, DIPK1A, DNA2, DNAH12, DNAJA4, DNAJB14, DNAJC21, DNM1, DNPH1, DOCK10, DOCK5, DOK2, DPEP2, DPP4, DPY19L1, DPYSL2, DPYSL3, DR1, DSTYK, DUSP10, DUSP16, DUSP19, DZIP1, E2F2, ECE1, ECM1, EDNRB, EEF2K, EFCAB5, EFHD2, EFNB2, EGLN3, EGR2, EHBP1, EHD4, ELF4, ELK3, ELMO2, EMB, EMILIN1, EML1, EMP1, ENDOD1, ENGASE, ENPP1, ENPP4, ENPP5, ENSA, ENTREP3, EPAS1, EPHA2, EPN2, EPS8, ERC2, ERO1B, ESYT1, ETHE1, ETV3, EVI5, EVL, EXT1, EXTL3, EZR, F13A1, F5, F7, FABP4, FABP5, FABP7, FADS1, FAM111A, FAM135A, FAM171A1, FAM219A, FBLIM1, FBXL5, FBXO4, FCHO1, FDFT1, FDPS, FGD2, FGF9, FGFR1, FGL2, FGR, FHL3, FKBP14, FKBP7, FKBP9, FLNB, FLVCR1, FNBP1, FOLR2, FOSL2, FPR1, FUNDC2, FZD4, GAA, GAB1, GADD45A, GADD45B, GALNT10, GALNT9, GAPT, GARNL3, GASK1B, GATA6, GATM, GBE1, GBP6, GCA, GDF3, GDPD1, GFPT2, GFRA2, GGCT, GIMAP1, GIMAP6, GKAP1, GLIPR1, GLRX, GLUD1, GLUL, GNG2, GNG7, GPR108, GPR132, GPR141, GPR155, GPR160, GPR18, GPR65, GPR82, GPRC5B, GRAMD4, GRAP, GRAP2, GRK3, GSAP, GSN, GSTK1, GSTM3, GSTP1, GTF2IRD1, GYG1, HAAO, HADH, HAL, HCLS1, HDAC9, HDC, HEBP1, HELB, HES1, HGD, HGSNAT, HHIPL1, HIF1A, HILPDA, HIPK2, HIVEP2, HLA-DRB5, HLCS, HM13, HMGCR, HMGCS1, HMOX1, HNMT, HNRNPUL2, HOPX, HP, HPN, HPS3, HSPA12A, HSPBAP1, HTR2A, HTRA3, ICA1, ICAM2, ICOS, IDH2, IDI1, IER5, IFI16, IFIT2, IFNGR1, IGF1, IGSF9, IL10RA, IL15RA, IL1B, IL1RN, IL21R, IL7R, IMPA2, IMPDH1, INF2, INPP1, INPP4A, INPPL1, INSR, IQGAP1, IRAK2, IRF5, IRF8, ITGA1, ITGA5, ITGA6, ITGA9, ITGAL, ITGAX, ITGB1, ITGB5, ITPR1, ITPRIPL1, ITSN1, JAG1, JAK2, JAK3, JAM2, JAML, JARID2, JCAD, JUND, KANK2, KANK3, KBTBD11, KCNA3, KCNN3, KCNN4, KCTD12, KCTD5, KDM7A, KHDC3L, KHK, KIAA0040, KIAA0930, KIF3B, KIF7, KLRB1, KLRD1, KMO, KRAS, KRT80, LANCL1, LAPTM4B, LATS2, LAYN, LBH, LBP, LCN2, LCP1, LFNG, LGALS1, LGR4, LIFR, LILRB3, LIMD1, LIPE, LIPN, LMAN1, LMAN2L, LMO4, LOXL2, LPAR6, LPCAT4, LRFN3, LRG1, LRRFIP1, LRRK2, LTB4R, LTBP1, LYPLAL1, MACROH2A1, MAD2L1, MAGED1, MAN1A1, MAN2A1, MAN2B2, MAOA, MAP3K14, MAP3K8, MAP4K1, MAP7D3, MAPKAPK3, MARCO, MAZ, MBD1, MBNL1, MBTD1, MCEMP1, MCM2, MCM5, MCTP2, MCU, MCUB, ME1, ME2, MEFV, MFGE8, MFNG, MGMT, MGRN1, MGST1, MICALL2, MICB, MID2, MKNK1, MMP19, MOB3A, MPV17L2, MRC1, MS4A4A, MSI2, MSMO1, MSRB2, MST1R, MTHFD1L, MTSS1, MTUS1, MVB12B, MYD88, MYH9, MYLIP, MYO10, MYO1B, MYO1D, MYO1G, MYO6, NAAA, NABP1, NAPSA, NARF, NCK2, NCKAP1, NCOA1, NDFIP1, NECAP2, NENF, NEURL1B, NEURL2, NFAM1, NFATC2, NFIA, NFKBIE, NIBAN1, NIBAN2, NIPAL1, NLRP1, NLRX1, NPHP1, NPL, NQO2, NR3C2, NR4A2, NRP2, NRROS, NSDHL, NT5C, NT5DC2, NT5DC3, NT5E, NUCB2, NUP210, NXPE2, NXPE3, NXPE4, OCLN, ODAD4, OLFM1, ORAI1, OSCP1, OTUD7B, OTULINL, OXCT1, P2RX1, P2RY2, P2RY6, P4HA2, PACS2, PADI2, PADI4, PALLD, PARD3B, PARP8, PCLAF, PDCD4, PDE10A, PDE2A, PDE3B, PDGFB, PDIA5, PEA15, PEAK1, PECR, PELP1, PEX11A, PF4, PFKFB4, PFKP, PGAP1, PGAP4, PGAP6, PGLYRP1, PGM2, PGP, PHLPP1, PICALM, PID1, PIK3AP1, PIK3CD, PIK3R6, PIP4K2A, PIP5K1C, PITPNM1, PKNOX1, PLA2G7, PLBD1, PLCG2, PLCL1, PLD4, PLEKHA1, PLEKHF2, PLEKHO1, PLEKHO2, PLP2, PLS3, PLSCR4, PLTP, PLXDC1, PLXDC2, PLXND1, PMP22, POFUT3, POGLUT3, POLE, POLR3GL, POMK, PPARG, PPAT, PPEF2, PPL, PPM1E, PPP1CA, PPP1R9A, PPP1R9B, PPP3CC, PRC1, PRDM1, PRDX4, PRELID2, PREX1, PRIM1, PRKAA2, PRKCA, PRKCD, PRKX, PROS1, PRR5L, PSD4, PSMA4, PSTPIP1, PTAFR, PTER, PTGER2, PTGER4, PTGES, PTGIR, PTGIS, PTGS1, PTK2, PTPN1, PTPN18, PTPN22, PTPRC, PTPRM, PTPRO, PTPRS, PYCARD, PYROXD2, QPCT, RAB11FIP1, RAB27A, RAB33A, RAB35, RAB3IL1, RAB43, RAD9A, RADX, RAP2A, RAPGEF5, RAPH1, RASGRP1, RB1, RBBP8, RBPJ, RCN1, RDH11, REEP5, RELT, REPS2, RESF1, REST, RFTN1, RGL3, RHOB, RIN3, RIOX1, RIPPLY3, RNASE2, RNASE6, RNASEL, RND3, RNF144B, RNF145, RNF166, RNF19B, RP1, RPS6KA4, RTL5, RTN1, RTTN, RUBCNL, RUNX1, RYK, RYR2, S100A4, S100A6, S1PR1, S1PR2, S1PR5, SAMD4B, SARDH, SASH3, SAT2, SCAMP5, SCARB2, SCCPDH, SCIMP, SCN1B, SCN2B, SCRN3, SDAD1, SDC1, SECTM1, SEL1L3, SELP, SEMA4A, SEMA4D, SERPINB10, SERPINB2, SERPINB8, SESN3, SFXN1, SH2B2, SH2D1B, SH2D4B, SH3D19, SHANK3, SHE, SIAH2, SIRPB1, SKIL, SLAMF7, SLAMF8, SLAMF9, SLC10A6, SLC12A2, SLC12A5, SLC16A10, SLC1A5, SLC22A17, SLC23A2, SLC25A25, SLC26A2, SLC29A3, SLC2A1, SLC37A2, SLC38A6, SLC39A8, SLC41A3, SLC4A7, SLC7A2, SLC7A6, SLC9A4, SLC9A6, SLC9A7, SLC9A9, SLCO3A1, SLFN12L, SLPI, SMCHD1, SMOX, SNX5, SOCS6, SORBS3, SORD, SORL1, SORT1, SOWAHC, SOX7, SPATS2, SPN, SPOP, SPP1, SPTBN1, SPTY2D1, SQLE, SREBF2, SRSF9, SSH2, ST14, ST3GAL5, ST8SIA4, STAB1, STAP1, STARD13, STARD3NL, STARD4, STAU2, STIL, STING1, STOM, STON2, STRIP2, STXBP6, SULF2, SUMF1, SVIL, SYK, SYN1, SYNGR2, SYT11, TACC3, TANK, TBC1D10B, TBC1D19, TBC1D8, TBC1D9, TCIM, TCN2, TCP11L1, TEP1, TET3, TF, TFEC, TGFB2, TGIF1, THBS1, THEMIS2, TIAM1, TIAM2, TIFAB, TIMD4, TIMM21, TJP1, TKT, TLN2, TLR3, TLR9, TMC3, TMEM123, TMEM150B, TMEM154, TMEM176A, TMEM41A, TMEM50B, TMEM9, TMPPE, TNFAIP8, TNFRSF14, TNFRSF21, TNIK, TNIP3, TNS3, TOM1L1, TOP2A, TPD52, TPPP3, TRAF1, TRAF3IP2, TRAF3IP3, TRAPPC4, TREM2, TREML2, TRERF1, TRIB1, TRIM36, TRPM4, TRPV2, TSPAN13, TSPAN4, TTC12, TTC7A, TUBA4A, TWF2, UACA, UAP1, UBAC2, UBALD1, UBE2J1, UBE2QL1, UCK2, UHRF1, UNC13B, UNC5A, VCAN, VCPKMT, VDR, VHL, VKORC1, VRK2, VSIG4, VWA8, WDR35, WDR62, WDR82, WEE1, WIPF1, WNT2, WTIP, YES1, YTHDC2, ZBED3, ZBTB10, ZBTB20, ZBTB42, ZCCHC14, ZDHHC14, ZDHHC23, ZFP69, ZFYVE9, ZGRF1, ZMIZ2, ZNF35, ZNF385A, ZNF507, ZNF516, ZNF559-ZNF177, ZNF608, ZNF705A, ZYX
Column: ppat.1006233.s010.xls-shared-Genes_differentially_regulated_specifically_in_both_naive_and_coinfected_F4_80_low_vs_F4_80_high_macrophages

Genes (885): ABCA7, ABCA9, ABCB6, ABLIM1, ACP2, ACVR1B, ACY3, ADAM33, ADAP2, ADAT3, ADM, ADO, ADRB2, ADSS2, AHNAK2, AK4, AKNA, ALG11, ALKBH5, AMBP, AMD1, AMDHD2, ANG, ANGPTL2, ANKRD11, ANKRD44, ANLN, ANXA11, ANXA4, AOAH, AP1S2, AP5M1, APAF1, APOBEC1, APPBP2, AQP9, ARAP3, ARFGEF1, ARHGAP45, ARHGEF10L, ARHGEF37, ARID4A, ARMC5, ARMC7, ARRDC2, ASB4, ASCC3, ASPM, ASS1, ATAD2B, ATF6B, ATF7IP, ATG9A, ATP11A, ATP11B, ATP1B3, ATP2B4, ATXN7L3, B3GNT8, B4GALNT4, BACH1, BACH2, BAG4, BAIAP2, BAMBI, BANK1, BCAM, BCKDHB, BCL2L11, BCL6, BIN2, BIRC3, BIRC5, BLOC1S2, BMP6, BNIP3, BOD1L1, BRCA1, BRCA2, BRWD3, BTAF1, BUB1, C2, CABP4, CACNB1, CALHM2, CAMK1D, CAMTA2, CARD6, CASD1, CBL, CCL2, CCL4, CCL5, CCNA2, CCNB1, CCNB2, CCRL2, CD180, CD36, CD72, CD80, CDC20, CDC45, CDCA2, CDCA3, CDCA5, CDCA7, CDCA8, CDIPT, CDK1, CDK13, CDK18, CDK19, CDKL2, CDKN1B, CDKN2D, CDKN3, CEACAM19, CEBPA, CENPE, CENPF, CENPH, CENPI, CENPM, CENPN, CENPT, CENPW, CEP112, CEP55, CEP83, CEP85L, CFAP298, CFP, CH25H, CHAF1A, CHD1, CHEK1, CHFR, CHST1, CIART, CIT, CKAP2, CKS1B, CLDN20, CLEC1B, CLEC6A, CLEC7A, CLEC9A, CLHC1, CLN6, CLRN3, CLSPN, CLSTN1, CMTM6, CMTM7, CNN3, COL23A1, COPG2, CPEB2, CREB3L2, CREB5, CREBBP, CREBRF, CRYBG3, CSF1, CSNK1A1, CSNK1G3, CTSE, CTTN, CTTNBP2NL, CXCL14, CXCL16, CXCL2, CXCL3, CYB561A3, CYB5B, CYFIP2, CYP21A2, CYP26B1, CYP27A1, CYP46A1, CYP7B1, DAPK1, DCAF7, DCBLD2, DCN, DCTD, DDI2, DEF8, DENND11, DENND1A, DENND2D, DENND5A, DEPDC1, DGKD, DGKG, DHFR, DHRS1, DHX38, DHX40, DIPK2A, DLGAP5, DMPK, DMWD, DNAJB13, DNASE1L1, DNASE1L3, DOCK11, DPEP3, DPF3, DPM2, DTL, DUSP22, DUSP6, DUSP7, DYNC1LI1, E2F7, ECT2, EDN1, EFCC1, EGLN1, EID1, EIF4EBP1, ELK4, ELOA, ELOVL7, EMC3, EMD, EML4, ENTPD1, ENTREP1, EP300, EPC2, EPHA4, EPHX1, EPN1, ERBB2, ERF, ERG28, ERO1A, ESCO2, ETV5, EVI2A, EXO1, F11R, F2R, FADS2, FAM117B, FAM149A, FAM20B, FAM217B, FAM3B, FANCD2, FANCI, FBRS, FBXW11, FCGR1A, FCGR2B, FDX1, FHIP2B, FIGNL1, FKBP11, FKBP1A, FLRT2, FLT1, FLT4, FMNL3, FNDC9, FOXM1, FOXN2, FPR2, FUT4, FYB1, FYN, FYRD1, FZD8, GABBR1, GALNT12, GALNT3, GALNT4, GALNT6, GAREM1, GCNT2, GDPD3, GIT2, GLCCI1, GLG1, GLS, GNAI2, GNPTAB, GOLPH3L, GPNMB, GPR146, GPR15, GPR31, GPR85, GPSM3, GPX7, GSDMD, GSK3A, H2AJ, H2BC11, H3C14, HAVCR2, HECTD1, HECTD2, HELLS, HIP1, HIVEP1, HK3, HLTF, HMGA1, HMGN1, HMMR, HNRNPH2, HPSE, HRH2, HROB, HSD17B11, HSD17B7, HSD3B7, HSPA5, HTR7, HTRA4, ID1, IDO1, IDS, IFI44, IFITM2, IFITM3, IFITM5, IFNAR1, IFNGR2, IL12RB1, IL12RB2, IL17RA, IL18, IL1A, IL1R2, IL6, IL6R, IL6ST, INIP, INPP5D, INPP5J, INSIG1, IRAK4, IRF4, IST1, ITGA4, ITGB3BP, ITM2B, ITPRIPL2, ITSN2, JRKL, KAT6A, KBTBD7, KCMF1, KCNB1, KCNK6, KCTD10, KCTD17, KDM2A, KDM6B, KICS2, KIF11, KIF15, KIF18B, KIF20A, KIF20B, KIF21A, KIF21B, KIF22, KIF23, KIF2C, KIF4A, KIFC1, KLF4, KLF6, KLHDC3, KLHL2, KLK8, KLK9, KNL1, KNSTRN, KNTC1, KPNA4, KYNU, LAIR1, LAT2, LBR, LDLR, LDLRAD3, LEPR, LGALSL, LGI4, LILRA5, LMBR1L, LMTK2, LNPEP, LONRF1, LOXL3, LPL, LRP10, LRR1, LRRC20, LRRC34, LRRC75A, LTA4H, LY6E, LY75, LY86, LY9, LYL1, LYST, LYVE1, LZTFL1, MADD, MAF, MAGOHB, MALL, MALT1, MAML3, MAP3K1, MAP4K4, MAPK3, MAPK6, MAPKAPK2, MARCHF6, MARCKSL1, MASTL, MBD2, MBOAT1, MBOAT7, MCM10, MCM6, MDFIC, MDH1, MED13L, MED23, MEIOB, MELK, MET, MEX3B, MEX3D, MFAP1, MFAP3, MFSD1, MFSD12, MIS18BP1, MKI67, MKRN1, MLF1, MLF2, MLLT6, MMP12, MMP14, MMP25, MMP8, MND1, MNS1, MOB3B, MORC4, MS4A6A, MS4A7, MSL1, MSN, MT-ND3, MT-ND6, MTA3, MTFR2, MTHFD1, MTHFR, MTMR12, MUC20, MYBL1, MYC, MYO1F, N4BP1, NADK, NAF1, NCAPD2, NCAPG, NCAPH, NCOA2, NCOA3, NDRG1, NDST2, NECAP1, NEDD9, NEIL3, NEO1, NET1, NEU3, NEXMIF, NFATC1, NFATC3, NFE2L2, NFIB, NFKB1, NFKB2, NHERF2, NHLRC2, NID2, NIPBL, NLRC4, NME4, NOP9, NOSTRIN, NPRL2, NR4A1, NRG4, NRP1, NSD3, NSF, NTN4, NUDT5, NUF2, NUP37, NUSAP1, OCSTAMP, OGFRL1, OIP5, OPHN1, OR2G6, OR2L13, ORAI3, OSBPL3, P2RY13, PAK2, PALM, PANK3, PAQR3, PARVG, PASK, PBK, PCDH7, PCED1B, PCIF1, PCSK7, PDCD1LG2, PDLIM1, PECAM1, PER2, PFKFB3, PGRMC1, PHACTR1, PHF10, PHF20L1, PHF7, PHKA2, PIGM, PIK3C2A, PIK3CA, PIK3CG, PIP4P1, PIP5K1B, PKMYT1, PKP3, PLEKHA8, PLEKHG2, PLEKHM1, PLIN1, PLK1, PLK2, PLSCR1, PLXNA2, PLXNB2, PMVK, POLR2A, POLR3C, PON3, POU2AF3, POU2F2, PPP1R12A, PPP1R12C, PPP1R21, PPP1R3D, PPP2R5A, PPP4C, PRKAG2, PRKAR2B, PRKCH, PRKCQ, PROK2, PROKR1, PRR11, PRR14, PRRG4, PRSS35, PSMG4, PTPN13, PTPN6, PTPRA, PTPRH, PUM2, QNG1, QSOX2, R3HDM4, RAB11B, RAB1B, RAB39A, RAB4B, RABL2A, RAD18, RAD51, RAD51B, RAD54B, RALBP1, RALGDS, RALGPS1, RAMP3, RAP1GDS1, RAP2C, RAPGEF6, RARA, RARRES1, RASA3, RASA4, RASAL2, RASGRP4, RASSF2, RBL2, RELA, RETREG3, RGL1, RGS18, RHOU, RILPL1, RIMOC1, RIMS3, RNF130, RNF141, RNF149, RNF217, RNF34, RPA1, RRAD, RRAS2, RRM1, RRM2, RSBN1, RSPO1, RSRP1, RTF2, S1PR4, SACK1D, SAMD1, SAP130, SASH1, SAXO6, SBNO2, SCARF1, SCNN1A, SDC4, SEC24B, SELENOH, SELL, SEPTIN10, SERINC1, SERPINB1, SERPINB6, SERPINB7, SERPINE1, SERPING1, SESTD1, SF3B1, SFRP1, SFT2D2, SFXN3, SFXN5, SGMS2, SGO1, SH2D3C, SH3BGRL2, SH3BP1, SHCBP1, SHFL, SIPA1, SIPA1L1, SIX5, SKA1, SKA2, SKA3, SLAMF6, SLC12A9, SLC15A3, SLC15A4, SLC25A4, SLC25A45, SLC26A6, SLC30A4, SLC35D2, SLC35E1, SLC35E3, SLC35E4, SLC35F5, SLC35F6, SLC35G1, SLC35G2, SLC35H1, SLC38A2, SLC43A3, SLC4A11, SLC66A1, SLC7A4, SLC8A1, SLCO2A1, SLK, SMAD7, SMC6, SMG1, SMG8, SMIM13, SMPDL3B, SNAPC1, SNX7, SOAT1, SORCS2, SP3, SPA17, SPAST, SPATA13, SPC24, SPC25, SPECC1L, SPG21, SPI1, SPINT1, SPON1, SPRED1, SRD5A3, SRGAP3, SSBP4, ST3GAL6, STAG2, STAT4, STBD1, STK10, STK38, STMN1, STRN, STX11, STX1B, STX6, SUCO, SUSD3, SWAP70, SYNE2, SYNJ1, TACSTD2, TAGAP, TANC1, TARM1, TASOR, TAX1BP1, TBC1D30, TBKBP1, TBL2, TCAP, TCF19, TCF23, TCTN2, TDO2, TDRD7, TDRKH, TESK2, TET2, TEX12, TGFB1, TGFBI, TGM1, TICAM2, TICRR, TIPE2, TK1, TLR1, TLR6, TMEM131, TMEM141, TMEM144, TMEM179B, TMEM192, TMEM259, TMEM37, TMEM43, TMEM51, TMEM64, TMEM97, TMF1, TMIGD1, TMLHE, TMPO, TNF, TNFRSF1B, TNFSF10, TOMM34, TPCN1, TPRG1L, TPX2, TRADD, TRAF6, TRAK1, TRAM1, TRAPPC6A, TRARG1, TRIM3, TRIM33, TRIM72, TRIP10, TROAP, TRPS1, TSPAN18, TSTD1, TTC17, TTC8, TTK, TUT4, TWIST2, TYMS, UBD, UBE2C, UBE2E2, UBE2T, UBL7, UBLCP1, UCP1, UCP2, UGCG, UMPS, UNC13A, UNC5B, USF2, USP12, USP15, USP2, USP25, USP38, USP4, USP47, USP9X, UTP14C, VAMP5, VASP, VAV1, VCL, VSNL1, WDHD1, WDR26, WDR37, WNK1, XRN2, XYLT1, YPEL3, YY1, ZBTB32, ZBTB7C, ZC3H12D, ZC3HAV1, ZCCHC24, ZDHHC13, ZDHHC2, ZDHHC9, ZFC3H1, ZFP36L2, ZFYVE16, ZIK1, ZMIZ1, ZNF14, ZNF143, ZNF180, ZNF217, ZNF276, ZNF292, ZNF319, ZNF449, ZNF511, ZNF627, ZNF654, ZNF691, ZNF703, ZSWIM4, ZSWIM6, ZWILCH
Column: ppat.1006233.s010.xls-Coi-spec-Genes_differentially_regulated_specifically_in_coinfected_F4_80_low_vs_F4_80_high_macrophages

Paper: PMC5364000
